Source: Rummagene, which extracts columns of genes from supplementary tables. Genes are given as human symbols even where the study used another organism, and not in the table's order.

Genes (20): BGN COL12A1 COL1A2 COL3A1 COL6A1 COL6A2 COL6A3 DCN FBLN1 FBLN2 FBLN5 FBN1 FN1 HSPG2 LUM MFGE8 MMP2 POSTN THBS1 TIMP3
Column: v1.xml-Table_1-Protein_Description

Paper: PMC12048014
